Gene lists read by software from the paper's tables and supplementary files (Rummagene). Names were converted to human gene symbols, whatever the organism studied; row order is not kept.

Genes (81): ADGRL3, AKR1D1, ALDH1L1, AMACR, AQP4, ASPH, ASS1, BMP5, CACNG3, CCNK, CD200, CD3E, CD3G, CD6, CDKN2B, CFH, CTSS, CXCR1, CXCR4, DCTD, DOCK8, EIF2AK2, ERBB3, ERCC5, F2RL3, F5, FCGR2A, FLT1, GCGR, GDF15, GLI1, GPD2, GRM7, HIPK2, HSP90B1, IRS1, ITGA4, ITGAV, KDR, KNG1, LGALS9, LIMK1, LNPEP, LST1, LYN, MAPK14, MAPK6, MAPK9, MBNL1, MLNR, MMP7, MTNR1A, NF1, NOD1, NPPA, NR1I3, NRP2, OXTR, PARD3B, PDE3B, PDGFB, PLG, PPIG, PTH, PTPRM, PZP, RYR3, SGPL1, SLC10A2, SLC6A15, SOAT1, SRPK1, ST6GAL1, STMN1, TF, TNFRSF1B, TNFSF12, TNNT3, VEGFC, XDH, ZEB1
Column: 12035_2024_4219_MOESM1_ESM.xlsx-SE11-SE11

Genes (82): ADGRL3, AKR1D1, ALDH1L1, AMACR, AQP4, ASPH, ASS1, BMP5, CACNG3, CCNK, CD200, CD3E, CD3G, CD6, CDKN2B, CDKN3, CFH, CTSS, CXCR1, CXCR4, DCTD, DOCK8, EIF2AK2, ERBB3, ERCC5, F2RL3, F5, FCGR2A, FLT1, GCGR, GDF15, GLI1, GPD2, GRM7, HIPK2, HSP90B1, IRS1, ITGA4, ITGAV, KDR, KNG1, LGALS9, LIMK1, LNPEP, LST1, LYN, MAPK14, MAPK6, MAPK9, MBNL1, MLNR, MMP7, MTNR1A, NF1, NOD1, NPPA, NR1I3, NRP2, OXTR, PARD3B, PDE3B, PDGFB, PLG, PPIG, PTH, PTPRM, PZP, RYR3, SGPL1, SLC10A2, SLC6A15, SOAT1, SRPK1, ST6GAL1, STMN1, TF, TNFRSF1B, TNFSF12, TNNT3, VEGFC, XDH, ZEB1
Column: 12035_2024_4219_MOESM1_ESM.xlsx-SE11-Drug-Gene_Interaction_analysis_for_differentially_methylated_genes_following_morphine_treatment; 12035_2024_4219_MOESM1_ESM.xlsx-SE11-Unnamed_3

Genes (429): ABCC3, ABCC5, ABCC9, ACHE, ACP1, ADCYAP1R1, ADIPOQ, ADORA2A, AFG2A, AGBL4, AGT, AHR, AKR1D1, ALDH1A1, ALDH1A2, ALDH2, ALOX5AP, ALPL, ALPP, AMACR, AMOT, AQP1, AQP7, ASIC2, ATF3, ATP2A3, ATP7B, ATR, BCL2, BCL2L1, BDNF, BHMT2, BIRC3, BMX, BRCA2, BRD4, BRDT, BTK, C3, C5, CA5B, CACNA1D, CACNA1E, CACNA1G, CACNA1S, CACNA2D1, CACNG3, CALCRL, CAMK1D, CAMK2A, CAMK2B, CAMK2D, CAPG, CASP1, CASP6, CASR, CBLB, CCHCR1, CCKBR, CCL11, CCL20, CCL21, CCR1, CCR6, CD244, CD247, CD27, CD28, CD36, CD44, CDC25B, CDH3, CDKN2B, CEACAM1, CERKL, CFH, CHRNA5, CHRNA6, CHRNB2, COL18A1, COL2A1, COL4A2, COL5A1, CP, CPA2, CR2, CRHR2, CRISPLD2, CRTC1, CRYGD, CSF1R, CSF2RB, CSNK1G1, CTLA4, CTSC, CTSS, CXCL10, CXCL12, CXCL13, CXCR4, CYB5R2, CYBB, CYP11B2, CYP1B1, CYP27A1, CYP2R1, DAGLB, DAPK3, DCLK1, DHODH, DNMT3A, DPP4, DPYD, DRAM1, DRD2, DRD4, DYNC2H1, DYRK1B, ECE1, EDNRB, EGF, EIF4E, EIF4H, ELN, ENG, ENPEP, ENPP2, EPM2A, EPOR, ERAP1, ERBB3, EREG, ERRFI1, ESR2, ETV1, ETV4, EXO1, F5, FANCD2, FAP, FBP1, FBP2, FBXW7, FCGR2A, FCGR3A, FES, FGD4, FGF3, FGFR2, FLT3, FMO3, FMO5, FOLH1, FOXP3, FPGS, FTO, FYN, GABBR2, GABRA3, GABRB3, GABRG3, GALNT2, GALP, GBA1, GCGR, GCK, GGCX, GGT1, GHRH, GLCCI1, GM2A, GP1BA, GPX5, GRIA1, GRIA4, GRID2, GRIK1, GRIK3, GRIK4, GRIN1, GRIN3A, GRM4, GRP, GSTT1, GUCA2A, GZMB, HAS3, HAVCR2, HDC, HEMK2, HEXA, HEXB, HPN, HPSE, HSD11B1, HSP90B1, HTR3B, HYKK, HYOU1, ICOS, IDO1, IFNAR2, IFNGR1, IKBKB, IL10RB, IL1A, IL1R1, IL21R, IL23R, IL2RG, IL3RA, IL4R, INPP1, INPP5D, IRS2, ITGA1, ITGB7, ITK, ITPR1, KCNA3, KCNG2, KCNH6, KCNJ1, KCNJ10, KCNJ9, KCNK3, KCNK9, KCNMA1, KCNMB1, KCNN4, KCNQ1, KCNS2, KCNS3, KHK, KLK4, KMT2E, KNG1, LAMB3, LGALS9, LIG3, LIPC, LMO2, LOXL2, LPAR2, LPAR3, LPAR5, LRP2, LVRN, MADCAM1, MAP2K7, MAP3K12, MAPK10, MAPK11, MAPT, MATK, MBP, MC2R, MCHR1, MCOLN3, MEGF11, MERTK, METAP1D, METTL21A, MIEF2, MITF, MLC1, MMP3, MMP9, MPI, MPO, MS4A1, MSLN, MYO9B, NALCN, NCF4, NCOA1, NDUFA12, NDUFAB1, NDUFC1, NDUFS8, NKX6-1, NLRP3, NOD1, NOTCH3, NPPC, NR1H3, NR1I3, NR2F2, NRG1, NRG2, NSD2, NTRK1, NTRK3, NUDT15, OPCML, OPRL1, OSM, P2RX7, P2RY12, PALB2, PDE1A, PDE2A, PDE7B, PDF, PDGFA, PDGFB, PDGFC, PDGFRA, PGAP6, PGC, PHEX, PIK3CD, PIK3R1, PIP5K1C, PKN1, PKN2, PLA2G4A, PLA2G5, PLA2G6, PLAU, PLD1, PLEKHH2, PLIN1, PMP22, PNLIP, POU2F2, PPARD, PPP1R18, PPP3CC, PPT1, PRKAG1, PRKCH, PRKD1, PRKDC, PSMB10, PSMC2, PTAFR, PTGER3, PTGIR, PTGS1, PTPN12, PTPN6, PTPRC, PVALB, RAMP1, RAPGEF4, RARB, RARRES1, RASGRP3, ROCK1, RTKN2, RUNX1, RUNX3, RYR2, SCARB1, SCN1A, SCN3A, SCN4B, SCNN1B, SDS, SERPINA5, SERPING1, SGK1, SHMT1, SIGMAR1, SIRT2, SIRT3, SLC12A1, SLC12A5, SLC15A1, SLC1A5, SLC22A5, SLC28A2, SLC2A2, SLC39A8, SLC5A1, SMOX, SNAP25, SORCS2, SPOPL, SRC, SREBF1, ST14, ST6GAL1, STAT1, STAT5B, STK10, STK38L, STS, SULT1C3, SULT2B1, TAGLN, TBXAS1, TEC, TFAP2A, TG, TGFBR1, TGM2, TIRAP, TLR2, TLR3, TLR4, TLR5, TLR7, TLR8, TMPRSS15, TNFSF13, TNFSF13B, TNFSF4, TNK1, TNNI2, TNNT2, TRH, TRIM5, TSC2, TSHZ2, TUBA4A, TXN2, USP2, UTS2R, VAC14, VASP, VCAN, VEGFA, VIP, VSIR, XDH, XIAP, XRCC3
Column: 12035_2024_4219_MOESM1_ESM.xlsx-SE12-SE12

Genes (430): ABCC3, ABCC5, ABCC9, ACHE, ACP1, ADCYAP1R1, ADIPOQ, ADORA2A, AFG2A, AGBL4, AGT, AHR, AKR1D1, ALDH1A1, ALDH1A2, ALDH2, ALOX5AP, ALPL, ALPP, AMACR, AMOT, AQP1, AQP7, ASIC2, ATF3, ATP2A3, ATP7B, ATR, BCL2, BCL2L1, BDNF, BHMT2, BIRC3, BMX, BRCA2, BRD4, BRDT, BTK, C3, C5, CA5B, CACNA1D, CACNA1E, CACNA1G, CACNA1S, CACNA2D1, CACNG3, CALCRL, CAMK1D, CAMK2A, CAMK2B, CAMK2D, CAPG, CASP1, CASP6, CASR, CBLB, CCHCR1, CCKBR, CCL11, CCL20, CCL21, CCR1, CCR6, CD244, CD247, CD27, CD28, CD36, CD44, CDC25B, CDH3, CDKN2B, CEACAM1, CERKL, CFH, CHRNA5, CHRNA6, CHRNB2, COL18A1, COL2A1, COL4A2, COL5A1, CP, CPA2, CR2, CRHR2, CRISPLD2, CRTC1, CRYGD, CSF1R, CSF2RB, CSNK1G1, CTLA4, CTSC, CTSS, CXCL10, CXCL12, CXCL13, CXCR4, CYB5R2, CYBB, CYP11B2, CYP1B1, CYP27A1, CYP2R1, DAGLB, DAPK3, DCLK1, DHODH, DNMT3A, DPP4, DPYD, DRAM1, DRD2, DRD4, DYNC2H1, DYRK1B, ECE1, EDNRB, EGF, EIF4E, EIF4H, ELN, ENG, ENPEP, ENPP2, EPM2A, EPOR, ERAP1, ERBB3, EREG, ERRFI1, ESR2, ETV1, ETV4, EXO1, F5, FANCD2, FAP, FBP1, FBP2, FBXW7, FCGR2A, FCGR3A, FES, FGD4, FGF3, FGFR2, FLT3, FMO3, FMO5, FOLH1, FOXP3, FPGS, FTO, FYN, GABBR2, GABRA3, GABRB3, GABRG3, GALNT2, GALP, GBA1, GCGR, GCK, GGCX, GGT1, GHRH, GLCCI1, GM2A, GP1BA, GPX5, GRIA1, GRIA4, GRID2, GRIK1, GRIK3, GRIK4, GRIN1, GRIN3A, GRM4, GRP, GSTT1, GUCA2A, GZMB, HAS3, HAVCR2, HDC, HEMK2, HEXA, HEXB, HPN, HPSE, HSD11B1, HSP90B1, HTR3B, HYKK, HYOU1, ICOS, IDO1, IFNAR2, IFNGR1, IKBKB, IL10RB, IL1A, IL1R1, IL21R, IL23R, IL2RG, IL3RA, IL4R, INPP1, INPP5D, IRS2, ITGA1, ITGB7, ITK, ITPR1, KCNA3, KCNG2, KCNH6, KCNJ1, KCNJ10, KCNJ9, KCNK3, KCNK9, KCNMA1, KCNMB1, KCNN4, KCNQ1, KCNS2, KCNS3, KHK, KLK4, KMT2E, KNG1, LAMB3, LGALS9, LIG3, LIPC, LMO2, LOXL2, LPAR2, LPAR3, LPAR5, LRP2, LVRN, MADCAM1, MAP2K7, MAP3K12, MAPK10, MAPK11, MAPT, MATK, MBP, MC2R, MCHR1, MCOLN3, MEGF11, MERTK, METAP1D, METTL21A, MIEF2, MITF, MLC1, MMP3, MMP9, MPI, MPO, MS4A1, MSLN, MYO9B, NALCN, NCF4, NCOA1, NDUFA12, NDUFAB1, NDUFC1, NDUFS8, NKX6-1, NLRP3, NOD1, NOTCH3, NPPC, NR1H3, NR1I3, NR2F2, NRG1, NRG2, NSD2, NTRK1, NTRK3, NUDT15, OPCML, OPRL1, OSM, P2RX7, P2RY12, PALB2, PDE1A, PDE2A, PDE7B, PDF, PDGFA, PDGFB, PDGFC, PDGFRA, PGAP6, PGC, PHEX, PIK3CD, PIK3R1, PIP5K1C, PKN1, PKN2, PLA2G4A, PLA2G5, PLA2G6, PLAU, PLD1, PLEKHH2, PLIN1, PMP22, PNLIP, POU2F2, PPARD, PPP1R18, PPP3CC, PPT1, PRKAG1, PRKCH, PRKD1, PRKDC, PSMB10, PSMC2, PTAFR, PTGER3, PTGIR, PTGS1, PTPN12, PTPN6, PTPRC, PVALB, RAMP1, RAPGEF4, RARB, RARRES1, RASGRP3, ROCK1, RTKN2, RUNX1, RUNX3, RYR2, SCARB1, SCN1A, SCN3A, SCN4B, SCNN1B, SDS, SERPINA5, SERPING1, SGK1, SHBG, SHMT1, SIGMAR1, SIRT2, SIRT3, SLC12A1, SLC12A5, SLC15A1, SLC1A5, SLC22A5, SLC28A2, SLC2A2, SLC39A8, SLC5A1, SMOX, SNAP25, SORCS2, SPOPL, SRC, SREBF1, ST14, ST6GAL1, STAT1, STAT5B, STK10, STK38L, STS, SULT1C3, SULT2B1, TAGLN, TBXAS1, TEC, TFAP2A, TG, TGFBR1, TGM2, TIRAP, TLR2, TLR3, TLR4, TLR5, TLR7, TLR8, TMPRSS15, TNFSF13, TNFSF13B, TNFSF4, TNK1, TNNI2, TNNT2, TRH, TRIM5, TSC2, TSHZ2, TUBA4A, TXN2, USP2, UTS2R, VAC14, VASP, VCAN, VEGFA, VIP, VSIR, XDH, XIAP, XRCC3
Column: 12035_2024_4219_MOESM1_ESM.xlsx-SE12-Drug-Gene_Interaction_analysis_for_differentially_methylated_genes_following_Alkbh5_knock-down; 12035_2024_4219_MOESM1_ESM.xlsx-SE12-Unnamed_3

Paper: PMC11584444
